Paper: PMC10060643
Source: Rummagene, which extracts columns of genes from supplementary tables. Genes are given as human symbols even where the study used another organism, and not in the table's order.

Column: fonc-13-1153463.nxml--Protein
Caption: same time, non-homologous domains are associated with the compatibility of multiple substrates (32) (See **Table 1**)  The 3D structure of AlkB homologs and their ligandsALKBH1PDB ID: 6IE2ALKBH2PDB ID: 3H8XPDB ID: 3BUCALKBH3PDB ID: 2IUWALKBH4ALKBH5PDB ID: 4NJ4ALKBH6ALKBH7ALKBH8FTOPDB ID: 5ZMD
Genes (9): ALKBH4, ALKBH7, ALKBH5, ALKBH8, ALKBH1, FTO, ALKBH2, ALKBH6, ALKBH3
